Paper: PMC8795687 (part 4 of 7)
Source: Rummagene, which extracts columns of genes from supplementary tables. Genes are given as human symbols even where the study used another organism, and not in the table's order.

Column: Table5.XLSX-KEGG-Unnamed_8
Caption: Click here for additional data file
Genes (159): TAF9B, PMVK, UGT1A5, WARS1, CA2, SULT1A1, PIAS3, STX6, COMT, SPHK2, ITGA9, PPP3CC, TAP2, FZD7, CTSZ, GLUD1, EIF4EBP1, GNS, SERPIND1, PLA2G3, GP9, CACNB4, SHC1, GALNTL6, ADRB3, H2AC1, PAK2, UPP2, FLAD1, GNB4, LAMA1, CD86, IGF1, NEU2, TP73, PDHA2, CD80, PRKCA, LALBA, ADSS2, SLC2A4, NGEF, ALS2, TNFSF10, SCP2, ATP5MF, METTL2B, GOT2, SLC33A1, CYP27B1, IFNA5, YOD1, HERC1, PDHA1, FUT7, MBOAT2, ITGA4, BAD, COMP, MTFMT, PSMD4, WASF1, IFNA4, GLS2, CHST14, CCL5, PLCB4, DPM2, CYP2C18, RARB, ALDH3A1, WNT9B, MAP2K4, EXOSC2, TNF, SNRNP27, TAS1R2, CARD11, DHRS3, LARS2, CYP3A4, ACAT2, LEF1, CTNNB1, PPP1R14A, ERCC5, CD28, TACR3, RFC4, EP300, MYD88, CACNB3, GAD2, PAX6, EHHADH, NLGN1, MDH2, PALS1, IL21R, KRAS, ENPP1, XRCC2, ADCY6, GSTT1, POLE3, ST3GAL2, PPP3R1, FEN1, CALM1, RFXAP, DGKH, HGD, FZD6, CREBBP, OR2M2, AOX1, LPCAT4, B4GALT1, ADCY5, TRDMT1, PML, PLA2G5, B3GAT1, PPARGC1A, VNN1, ITGA11, PFKFB4, MAP3K20, ALAD, BHLHE40, PRKCB, CREB3L4, MT-CYB, ALDH2, TUBB4B, POLR2J, FN1, CTSG, ST3GAL1, SEC63, PGM2, RRM2B, ACADM, MMP2, AOC2, RPL5, APOA2, RFC3, EGF, GABARAPL1, C6, GADD45B, UXS1, FPGS, ABCA6, FCER1G, PFKM, PTGER3, STAT1

Column: Table5.XLSX-KEGG-Unnamed_9
Caption: Click here for additional data file
Genes (164): ITGAM, POLE3, CRYL1, PLA2G4E, GSTP1, PRKCA, PRKAG2, PFKL, RICTOR, CD86, ALDH2, NDUFS7, AOC2, SRPRB, CTBP2, B3GAT1, GALNT13, GSTZ1, THOP1, RAD51, NR1D1, VANGL1, XIAP, MDH1, RPL32, CCL4, MDM2, CCL11, BIRC3, AQP4, SH2D2A, UGT1A5, ADRB2, SLC2A2, ELOVL2, POLR3D, STMN1, PANK1, CYP2C18, SEMA4C, PGM2, H2AC7, CREBBP, B4GALT3, FZD8, AMT, FGF6, ADCY6, ITGA9, LEF1, CD28, VWF, STX1A, WNT9A, EIF4G3, UGT1A6, CALM1, NAGPA, ATG12, SULT2B1, MTOR, PDHA2, PPP3R1, DHCR24, ST3GAL5, MBL2, HEMK1, CDKN1A, PEX16, IFNA2, TJP2, POLD4, CACNB4, RFX5, MT-CO2, TYR, WARS1, GTF2H5, FUT2, PTGIR, PLA2G4B, RCHY1, CD38, PPP3R2, XDH, CYP1A2, PLA2G12B, AKR1C3, CACNG8, HES1, ATP2A1, JUP, DNMT3A, OR2M7, PLA2G2E, PLCB3, SPR, ACAT2, PLA2G3, MBOAT1, HPRT1, MSH6, TAP1, SLC2A1, RFC5, TNFSF10, BUD23, GGT6, VARS1, TJP3, METTL6, FMN2, AARS1, PMM1, DNTT, SLK, HNRNPA3, ERBB2, SPDYA, NEU1, TUBA1A, TUBB3, PLOD2, SMS, MGAT5, IFNA4, GATM, YOD1, GLS, ALDH1B1, MBOAT7, MIOX, SIPA1, UGDH, FUT6, ACADM, ADSL, MAP3K5, HYAL4, PIGQ, CCL2, NDST1, FXYD2, NEU2, TAS1R1, BAD, CCL3, CPS1, COXFA4, SKIC2, RFC2, CCL5, CD36, JMJD7-PLA2G4B, PFKM, ACAT1, FZD7, GTF2A1L, AKR1D1, FN1, POMP, ROCK1, INHBA, SH2D1B

Column: Table5.XLSX-KEGG-Unnamed_10
Caption: Click here for additional data file
Genes (167): BCAT1, CREB3L1, ALOX15, SOCS5, ALDH1B1, PLCB4, ST3GAL1, FCER1G, PPP3R1, CDA, KDELR3, PIKFYVE, TNFSF8, LDHC, F3, ALDH3A1, AGT, HAL, NOTCH1, AMDHD2, PLA2G4B, C5, TALDO1, FDPS, GK, MTMR6, ALPL, MTOR, TYMS, RPA1, HSD17B10, POLR2I, FUT5, GSTT2, FARSA, GCNT3, CA3, THBS4, EPX, SLC2A1, MSH3, CD34, CALM1, PSMD6, RYR2, FGF5, BHLHA15, ITGA4, JMJD7-PLA2G4B, GGT6, PRKX, GRK3, MYH13, CDO1, MT-CYB, ADH1B, HSPG2, PTGIS, MTMR7, SUOX, PFKL, IFNA1, PTK2, IFNA5, GLUD1, DNMT3B, PRKCG, STX11, OXTR, POLD4, PPP3CC, FADS1, PLOD1, CRY2, CYP4A11, ETV7, H2AC25, PDHA2, PRKCA, BIRC3, CHAT, PAK4, INS, TRPM5, ADRB3, BLM, CCND1, XRN2, OR2T33, HYAL1, TSHR, MAP2K2, CCL2, FBP1, PIGH, RPS6KA5, CD8A, CYP2C18, PLPP3, SEMA4A, CACNG1, ACTN4, FUCA1, ST3GAL2, IGF1, MDH1, PML, XRCC5, RAF1, HAO2, SRP19, ALDH2, GLCE, FUT1, UGDH, HLA-G, EPN2, TYMP, PLA2G6, ATP5PO, IFNG, CTBP1, STON1, FADS2, POLR1D, ZMAT3, PANK4, IGF2R, MIOX, RRAS2, NT5M, MGAM, MTHFD2L, MBD4, ACOX2, XIAP, TNF, ABCA5, IDO1, PGD, KLRD1, MAP2K4, LEF1, CHSY1, ELK1, LRP2, TPI1, ACAT2, ROCK1, BAD, ABL1, LSM6, RHOA, SDS, PLA2G3, IFNA2, CPOX, ITGAL, CCS, RPN2, RPS10, ASL, HSD17B7, CD28, NOD1, PPP3R2, CYP3A4

Column: Table5.XLSX-KEGG-Unnamed_11
Caption: Click here for additional data file
Genes (170): PLA2G4E, PLA2G2F, SLC38A3, NUMB, LDHC, IGF1R, PSMD7, PDGFD, PTS, PIGO, HNMT, PLA2G10, STAMBP, CREBBP, PPP3R2, HIBCH, VASP, MGAM, RYR2, UGDH, ADRB2, TMLHE, CSNK1E, VEGFA, MS4A2, DHFR, POLA1, ICOS, ABCB8, TKT, PLXNC1, ALOX12B, RAD50, MAP2K2, IL1B, HSD3B7, FUCA2, FAR2, NRG1, RAB11A, OGG1, HYAL2, ST3GAL1, PLA2G6, AOC3, F5, TNN, JUP, ACAT1, SCNN1G, RPS6KA6, LPCAT1, CD8B, SRP54, GRK2, POLD4, HEXB, PIWIL3, SPHK1, TSHB, TNFSF9, EIF2AK3, CEBPA, INPP5A, CCL4, FUT4, ATP6V0A1, MAPK9, RPL34, TPI1, SOCS2, ERBB2, RIPK1, CD274, HK2, CTTN, ADO, PRKCB, IGF1, FCER1G, NADSYN1, BCAT2, IFNA1, ACAT2, MT-CO1, PLCB4, GALNT10, FZD9, BPNT1, FADS2, MAP3K20, EME1, PGP, BLVRA, GUSB, COMP, IL23A, ICAM1, ADAM17, XIAP, COMT, IFNG, IGFBP3, PTPN6, GSTT1, CD36, FZD1, UGT2A1, UPB1, APOA1, BRAF, ATG12, PGF, GNPDA2, MTMR6, CYP7A1, POLR2J, MAP3K5, MCEE, CAT, H2AC8, MMP2, CALM1, ERCC2, IFNA4, HNF1B, CKMT1A, HAGH, GLS, DGAT2, RHOA, OR4F5, LCMT2, PDSS2, MYL7, ACSS1, STX16, TBP, TXNRD1, MYD88, CHPT1, PPP3R1, ASIC2, CYP2D6, EXOSC5, SMC1B, TNF, B4GALT2, USP39, GYS1, MSMO1, AGTR1, STT3A, POLR3K, CHST11, NEU1, CA4, MTOR, HERC2, ADCY7, TNFSF13, ADH1C, ALDH7A1, GSTO1, FH, HS3ST3B1, KLRC1, ARSG, HARS1, CSNK1G1

Column: Table5.XLSX-KEGG-Unnamed_12
Caption: Click here for additional data file
Genes (172): ARAF, TNFSF13B, PLA2G2E, PTDSS1, HLA-C, FXYD2, ACTN1, P2RX4, MLH1, ETV6, CCL5, HRH4, HK1, ITGA3, CDK1, XRCC6, TCF7L1, ROCK1, ADRB1, INPP5B, PMVK, AGPS, IL4I1, AOC3, CYP7A1, VAV1, PLCB4, CCL3, WNT2B, PTK2, CLCA4, GK2, FZD4, POLR3K, PTPN6, TOMM40L, MTHFD1L, PER1, CHPF2, ULK1, RPA3, IMPDH1, SARS2, ALPI, ACER2, CRHR1, THBS4, GYS2, MAPK9, IFNA1, ATP1A1, FBP1, PPP3R2, PRDX5, LEF1, ACE, ALDH2, GLS2, CTF1, GMDS, ARHGEF7, HS2ST1, DPYS, BRAF, TAP1, GUSB, FCER1A, SDHD, PSEN2, RFC4, CYP4F2, B4GALT4, ADCY5, GNMT, SERPINA1, ADH4, NAGA, IARS1, PDE1A, CXADR, COX8C, MAP2K2, UNG, HEXB, MGAT3, DGKZ, CD28, OXCT1, ATP6V1G2, SOCS3, PMS2, ACAT2, AKT1, GP5, MAPK10, ATP6V0A1, LMNA, PDCD1LG2, GTF2A1, PML, POLR3GL, ADH1B, RPS11, PAPSS1, CREB3, ADIPOR2, HK2, RRM2B, FN1, DYNLL1, HADHA, ST6GALNAC1, NUDT12, ADCY7, EPB41L3, UGT2B28, BAD, NME6, SHMT1, PRPF19, SCNN1B, FDFT1, IFNA2, CHST13, FUT3, JMJD7-PLA2G4B, PHPT1, RPA1, PAH, DDC, ACADVL, UGT2A1, NKX3-1, PIGG, PSMA5, ASL, ATG4B, ABAT, HNF4G, FCGR1A, ABCA10, SKIC3, ELOC, CACNG8, DDX42, IGF1R, SEC61G, AKR1C3, SOD1, POLE3, MS4A2, VAMP1, FADS2, ANAPC1, PAK2, LBP, CREBBP, AGA, TBKBP1, P4HA2, ACOX3, SPAM1, POLR2J, CYP11A1, WNT3A, CYP27A1, MAP3K1, FCGR2C, ICA1, GSTA5, PPP3CC, EHMT2

Column: Table5.XLSX-KEGG-Unnamed_13
Caption: Click here for additional data file
Genes (168): POLR1D, MYH14, MAP3K3, OGDH, GRM1, BLVRB, HMGCL, IRAG1, MYL7, CCL4, NOD1, RAC2, IFNG, ADGRB1, RHEB, STIP1, ACY3, PRKCA, MTMR1, HK1, CHST15, ITGA4, HLA-DMB, FUT2, SMS, ABCD4, RAD51, ABLIM3, RFC4, NT5C1B, ADH1B, PPP3CC, ARPC4, PIGZ, PRKDC, INPP4A, PECR, SHC4, TGFA, ELOB, GRIN1, IFNA1, CTSW, PSEN1, ITGA2B, STAM, MYH13, GADD45G, KDELR2, DVL3, DHDDS, IL4I1, ADRA2C, PAPSS2, CCL27, AKT2, AMACR, PRKCD, LMNA, PRKAA2, TNFSF14, PLA2G6, IMPDH2, HADH, H2AC21, ACAA2, FZD8, JUP, CLOCK, LSM6, MTHFD1L, SNAI1, FCGR1A, HS6ST2, RPS6KA6, MTOR, IGF1R, DCTN2, CACNG8, CYP2C18, ST8SIA1, SULT1A2, TACR3, MGST2, GTF2B, INPP5D, GLA, HGSNAT, PSMD8, ALDH6A1, VAMP3, FMO4, GALNT9, SPDYC, CACNA1A, TKTL2, INS, SHMT1, ATP2A3, HLA-C, POLD3, MTHFD1, BRAF, GSTZ1, PFKFB3, ADH5, RIPK1, HSPA5, RARS2, AGTR2, HLA-B, ANAPC10, GLUD1, MAP2K1, TNF, CETN2, UGCG, VEGFC, MAN2C1, NCBP1, EIF4EBP1, ICOS, ACHE, AKR1C3, MT-CO3, ANAPC1, OR52K1, ROCK1, SCNN1A, INPP5A, MECOM, ALDH9A1, GOT1, BUD23, HK2, ACAT2, DAD1, ADSS2, EHHADH, ATP6V1G2, FADD, UGT1A9, CHST4, ACAT1, PLAUR, ACOX3, POLR1B, APC2, PRKCG, GLUL, TUBB2A, RPS12, IKBKB, PIWIL2, ITGA9, COASY, UXS1, SLC27A1, SC5D, FGF3, TAF4, AIM2, WNT11, CACNG6, PRKAG2, ATP6V0B, NKX6-1, MAPK10

Column: Table5.XLSX-KEGG-Unnamed_14
Caption: Click here for additional data file
Genes (166): TRMT11, HSD11B2, CHST12, POLD3, FGF4, NARS1, MAN2B2, CES2, CKB, DCLRE1C, IKBKB, PLA2G10, UBE2S, PLA2G3, B3GALT4, HK2, DPYD, LDHB, GPAA1, ACAA2, PPP3R2, IGF1R, POLR2K, SF3B1, ACAT1, F7, IMMP2L, ID1, MAP2K1, CRH, LGMN, PGD, B3GAT3, HHIP, SCD, RRAS2, ITPR3, MAP3K4, KMT5A, FUT1, PLA2G2E, UGT1A5, ITGAL, HAO2, CYP7A1, NT5C3A, PGF, ATP1B2, PTK2, DGAT2, TLR6, INPPL1, ALDH7A1, ALDH1A3, FCSK, BNIP1, SCD5, KIR2DL2, CX3CR1, VEGFB, CLTCL1, BDH1, MVD, GALNS, RNASEH2B, IL4I1, CA8, ALDH2, PLCB3, WNT9B, CYP2C18, EXOSC3, ATP5PO, CARD6, ADRB1, CD14, PPP3R1, PTCRA, NLN, BMAL1, B3GALNT1, BAD, CACNG6, MAP2K2, PHYH, PSMA4, UNG, PDPK1, FZD6, IL15RA, LIPA, JMJD7-PLA2G4B, ALDH3A2, HLA-DMB, PAK4, HLA-C, PRKAA1, HLA-B, DAPP1, ADH1C, P2RX5, PLA2G2C, PRPS2, ACSS1, PRF1, H3C14, PAFAH1B3, AQP3, RFC5, ACP1, GPT, GALNT7, SDHB, RPL36AL, WASL, ST3GAL3, FCER1A, PTPRN2, RAC3, MTHFD1, GSTP1, TP73, MGAT2, GP9, ACSL6, BRAF, PIP5K1A, ATP6V0B, FZD9, HK3, ATP2A2, DCXR, IL21R, RYR2, SPRY4, ATP1A3, GCAT, OR52I1, GNPNAT1, WNT10B, NCF4, NRF1, SIKE1, ABCA3, PRDX6, ATM, MAP3K8, GRIN2A, ITGA3, INPP5D, ITGA9, COL4A6, PCNA, B4GALT7, LIG1, PTGES2, DGKE, DIAPH1, PDGFRB, ERBB2, GTF2A2, LAP3, PRKCD, DEGS2, PNPT1, HNF1A

Column: Table5.XLSX-KEGG-Unnamed_15
Caption: Click here for additional data file
Genes (162): IL15, ACP2, MYD88, PLA2G2D, HGS, HLA-DMA, MAP3K7, ADH1A, PANK2, POLR2K, PLA2G2E, UROS, ADSL, NANS, ALG12, GFPT1, ABL1, FZD7, MAP2K1, LDHC, IDH3A, HMGCR, PDPK1, FGD3, LY96, NOS3, RPA1, MAPK11, CACNG7, KCNJ1, ADH1B, MTR, IL22, PLCB4, AFMID, CACNA1B, ATP6V1G3, POMC, COMP, HS3ST1, MAP2K4, NMRK1, RBKS, ACADM, SCD, NEU3, CYP8B1, WASF2, IHH, ILK, PHGDH, CREB3, HLA-C, MARS2, MAP3K4, ENOPH1, HADH, GCNT4, CCL5, ARSA, PIM2, B4GAT1, HEXA, LDHB, MMP9, SULT1E1, RAD50, ATR, PLAU, SNW1, PLA2G10, TAT, OR51D1, DDO, AMPH, PRKCE, CREB3L1, UGT1A9, HK1, CA14, DGKZ, PSMA3, PIGU, MAP2K2, IL7R, ANAPC1, NEIL1, DVL2, FGF1, RAC2, IFNA1, ABCB11, ATP2A2, GSTZ1, NRCAM, ROBO1, MT-CO2, CEL, FUT8, VAV2, EXOSC1, SYNJ2, ENPEP, IGF1R, GALT, SERPINB5, GABARAPL2, HLA-B, PSME3, HLA-DMB, BRAF, IKBKB, GRM1, SEC61A2, TAF11, PGF, RFC5, H2AC19, FOXA3, ADH1C, ST8SIA5, CCL13, ID2, ITGA11, PPP3CC, ADH4, IDUA, PIWIL1, RPS13, MYH1, LARS2, SLC4A4, DCTN2, CACNG6, POLR2J2, SMC1B, RPA2, CHST7, AGK, RXRB, COX5B, MGST1, IGF1, LGMN, PLA2G6, ALOX15B, UBE2O, HIF1A, RPEL1, STX3, METTL2B, HSPA1A, PTK2, INPP5B, TACR1, HADHA, UCKL1, PFKFB2, IFNA17, KIR2DL3, MAGOH, KITLG

Column: Table5.XLSX-KEGG-Unnamed_16
Caption: Click here for additional data file
Genes (168): ATIC, MDM2, RAD23B, BCAT1, IKBKB, INS, ADCY5, OXA1L, ACP5, HEXA, PDPK1, FARSB, ALDOA, TKFC, OR2J2, CYP2S1, RYR2, PTPN6, CACNG7, TUSC3, HSD11B1, PSMA2, UGT2B11, SPHK1, TAS2R5, ALDH3B1, CDC40, MLH1, GALNT11, MT-CO1, ECHS1, POLR2L, RPA3, CXCR2, DHDH, PLA2G10, HLA-B, IL9, CTSS, RPS6KB1, GRIN2B, ITGAM, NOS2, DHODH, ADRB3, LY96, RAC2, GCNT2, GBA3, ACSM1, AKT1, LDHD, G6PC2, ATP1A2, ETNK1, TM7SF2, SLIT2, ADA, MAP2K2, TGFA, ADH5, CPA3, DOCK2, HADHB, PIK3C3, SCLY, FZD1, RPA1, F10, MIF, CREB3L1, BCO1, UST, SENP2, MGST3, HK1, HEXB, ARPC5, EIF4EBP1, NCF2, GRB2, TAF12, MAP3K8, ICOSLG, POLE2, JMJD7-PLA2G4B, MAP2K1, DGKD, SDHC, PGF, PLA2G4B, ABCD3, MAPK9, ATP1B3, HYI, PLA2G3, COX4I1, GLUD1, PCNA, CCL11, CYP39A1, NME6, IFNG, UPB1, COL4A1, CREBBP, HCCS, GPT2, DMGDH, MTMR1, IDI1, RXRB, APH1A, NDUFS7, CTTN, RPL35A, JAK1, FADD, RPRM, ITPR3, SETMAR, CHST6, DDC, OGDH, ITGA4, C9, ADRA2A, PLA2G2A, PGAP1, BRCA2, HACD1, UBE2M, SMO, ITGA2B, BHMT, IBSP, HLA-DMA, B3GALT6, ALOX15, ABL1, CXCL8, MCEE, CCL4, HNF4A, VPS37C, WNT9B, WNT9A, NT5C1A, UCP1, PIP4K2B, RXRG, ACSL6, RIPK1, HLA-F, ATP2A2, EDC4, VAMP2, ADCY3, HS3ST3B1, CASP1, ANAPC7, PPP3CC, NRAS, FGF2, ALDH7A1, ATP6AP1, MYH14, UGDH

Column: Table5.XLSX-KEGG-Unnamed_17
Caption: Click here for additional data file
Genes (163): HSD17B2, RXRA, PIP5K1B, ANAPC11, CFLAR, RPTOR, AARS2, NAA80, RPA4, MTHFR, PSMF1, CH25H, TPMT, DDO, AP4S1, PLA2G4B, RBX1, DBI, WNT10A, MT-CYB, BAD, GOT2, PRKCG, POLD3, PLCD3, PARVG, PTPRJ, HK2, RPS6KB2, HADHB, MAP2K1, CACNG8, INPP4A, IDH2, CNOT3, NSDHL, ADH7, ADH1C, HS3ST2, ACO2, AHCYL1, PAFAH2, PLA2G12A, MAPK9, ALDH7A1, OGDH, SHMT2, TGFA, PTK2, SF3B3, GCNT1, POLR3H, INS, CHST13, AGPAT3, QPRT, ADRA2B, RPL37A, PPM1D, CHP2, SGSH, FZD4, GLA, ATP2A3, CCND1, ROBO2, UBE2Q2, PARP4, SPIRE2, POLR1D, CYB5R3, B3GNT3, RPA2, CCL13, WNT9A, AGPS, MAS1, BCAT2, CTSG, TPH1, SEC11A, MVB12B, FZD8, GUSB, UGT2A1, ATP1A4, LEF1, MT-ATP6, MSH6, CD36, CGA, SHC4, HLA-A, SOD1, IFNA21, CXCL8, PIGT, CLDN20, KAT2A, EXOC7, HLA-C, AKT2, HK3, HADHA, CCL8, COL4A2, HAGHL, MTMR2, SGPL1, ABCA2, DGKE, TUBA1B, MYH15, HLA-DMB, F9, GSTA3, JMJD7-PLA2G4B, IRAK4, OR8I2, MYL12A, ATP6AP1, GSTO1, ALDH9A1, HMGCL, GRM1, RB1, AKT1, FZD3, MAPK10, ACAA1, HLA-E, NOS1, TAF5L, FGF21, GLS, BRAF, RDH10, PPP3R1, PLA2G4A, MAN1C1, NDUFS7, NKX2-2, UGT2B11, PFKFB1, ALDOC, ALDH3B2, PDPK1, CD34, RBL2, HEXA, BAX, CD40LG, CA9, FCGR1A, ITGA4, RAC3, MAP3K8, GRID2, CACNG7, ADCY4, CREB3, STX10, ITGA3

Column: Table5.XLSX-KEGG-Unnamed_18
Caption: Click here for additional data file
Genes (153): MAP2K1, GSTP1, GRIN2C, MME, PIGK, CD19, CD40, HADHA, TREH, PLA2G2E, GSTM1, MYL6B, MAP3K1, SRR, LAMP2, ERBB2, DVL1, CFTR, ANAPC7, NRAS, CCL7, CNOT2, BID, GALNT8, SPCS1, ADAM17, SHMT2, ACOX1, HEXB, ATP1B1, RPS15, SOD1, MT-CYB, HS6ST1, HLA-G, FLCN, CYP4A22, PPARG, PECAM1, TACR2, NAT1, ONECUT1, CYP26A1, BAD, IL12B, CPEB1, ADH4, HLA-B, ATG5, ANAPC5, AKT2, ALDOB, CHAD, COX8C, TAF13, AKR1B10, CREBBP, DDB2, PLA2G6, PNPT1, ADH1A, ARPC4, CACNG6, ABCC2, PRKACA, RAB5B, VAMP7, OR2D2, NEU3, MAP3K7, CXCR1, GANC, RPA3, CREB1, PIKFYVE, BRAF, MYL7, GOT2, GGT7, POLR2L, ROCK1, ALDH3A2, MAPK9, UGT2B10, YARS1, TGFB1, PTGS2, DPM2, GNAT3, WNT4, SOAT2, B3GALT5, HLA-DPA1, CARD8, GUSB, NAMPT, PRKCQ, BAX, RIPK1, IL17RB, GFPT1, POLR1E, RPA4, UCHL1, PLA2G2F, CDK1, HLA-DMA, PLXNA1, AOC3, CUL1, HSD17B3, NR1H3, RXRG, PIP4K2B, MAPK10, IDH1, CD276, ITGA2B, ABL1, LEF1, ITGA5, TFPI, CACNA1A, ATP1B2, P2RX1, IL1B, DBT, H3Y1, AKT1, PLA2G2A, CDO1, DGKD, AWAT2, RNASEH1, SPDYC, ACSS1, SRSF9, ADSS1, HLA-A, TPM2, UGP2, ITGB2, IFNA6, CA1, IL4I1, WASL, PRKCG, ALDH9A1, DBH, CYP3A43, PARP3, IFNG, CSGALNACT2

Column: Table5.XLSX-KEGG-Unnamed_19
Caption: Click here for additional data file
Genes (155): RB1, UBE4A, CCL3L3, PPP1R12A, FTMT, VAV1, OR2D3, H6PD, MAPK11, ALDH3A2, BACE2, KIT, BBOX1, HS3ST3A1, ATP6AP1, DPYS, CCL11, AMY1A, ATP6V1F, AKT2, PLA2G2F, GLUL, GALNT14, NRG3, GZMB, LDHB, HLA-DMB, MAP2K1, PLA2G6, NOS2, PDGFRB, MT-CYB, NME1-NME2, ECHS1, PRKACB, ACY3, RNASEH2C, ABL1, ACO1, ARPC5, WNT2B, GSTA5, PTK2, JMJD7-PLA2G4B, LCT, MAPK10, PPP3R1, IL2, FPGT, POLR2K, POLR3H, ITGA7, H4C9, PSAT1, POLR2J3, RFNG, RAC3, XYLB, BID, AKT1, SOD2, ARPC1B, PLA2G4E, SHC4, IMPA1, PIGY, CCL7, CD14, RPL37, DPM1, GLS, GP5, MYH1, RPA3, MT-ATP8, INPPL1, CD40, CREBBP, XRN1, UGT2B7, MAPK9, SEC11C, ICOSLG, RBL1, PLA2G4A, FZD6, ATP1B3, PCYT1A, MT-CO3, PDGFD, APIP, PLA2G10, ANAPC5, ADH7, INS, IL12B, ULK1, TG, F8, BAD, CES5A, NT5C, UGT2B11, FCSK, AVPR2, ABCC11, CXCL8, LMNA, ACIN1, NEDD4L, DDC, GTF2IRD1, AKT3, PGAM2, MDM4, HADHA, ACSL6, NEUROD1, GPX7, MDM2, CRB3, NARS2, PSME4, GGT5, ICOS, ACOT1, JAK3, ADH6, PLA2G2E, RAD51C, SMPD4, PCCB, ARRB2, AGPAT4, CSNK1G3, ABO, RUFY1, SNAP47, ADH5, FCER2, MMP2, RXRB, ITGA3, GPR35, NAGLU, PARP2, B3GAT2, NRAS, TP53, POLD3, PLA2G5, MAPK3, CYP21A2, GNG13, AICDA

Column: Table5.XLSX-KEGG-Unnamed_20
Caption: Click here for additional data file
Genes (158): HLA-A, PLA2G10, SMAP2, ALDH9A1, CREB3, ACOT7, VTN, UGT1A9, POLD3, IRAK4, RBPJ, CCL8, DPYD, RPEL1, CYP2A13, ACLY, PRKACG, ATP5PD, AKT2, SPCS2, MAP2K1, HLA-DMA, LEF1, UGT2B10, FBXO43, AMT, PLA2G12B, PIK3R4, CLDN20, PLXNA2, PDGFRB, FCGR3B, SGMS1, ID4, SHH, CD14, TXNL4A, ALDH6A1, AKT3, BRCA1, PARN, BHMT, RPA2, RB1, COL4A4, ADH5, JAK2, POLB, CACNA1A, HSD17B1, CASP3, RPS6KA2, NMNAT3, CSGALNACT1, CCR9, BTK, NCF4, TAF9, MCM4, MAP2K2, PIGL, CYP2C9, ERO1A, MPV17L, PTPRN, ARPC3, CGA, TAS2R3, GANAB, NANP, MAPK14, RPL38, WNT11, INS, MYC, VASP, EDNRA, HIF1A, B3GNT6, GOT1, TPM1, ME1, ACYP2, HIBCH, FLT3, GSTA4, PLA2G5, AKR1B1, ADRB2, RET, PRKCG, ARPC5, P4HA1, PTPRF, ATP5PO, HEMK1, CD40LG, BAX, LAPTM5, MGST2, FZD9, CADM3, GALK2, RXRG, IMPA2, ROCK1, F11R, MEFV, GSTO1, PLA2G1B, PSME3, MAT2B, KLKB1, FZD7, GYPA, NOS3, ATP1A4, KHK, MYL7, THRB, RXRA, ADH6, TUBB4A, VAV2, IL1B, PDE11A, POLA2, AASS, CACNG7, IFNA7, HK3, GARS1, AMY1B, GRB2, GRIN2D, VAV1, MMP1, DGKH, HLA-DPB1, RAC2, ABCC6, B4GALT3, MAPK10, GAD1, UGT2B4, NDST2, NFAT5, SEC22B, COX5B, OR4K13, ETS1, MAPK9, POLR1A, MRE11, METTL2B, AFMID, HEXA, RAB5A

Column: Table5.XLSX-KEGG-Unnamed_21
Caption: Click here for additional data file
Genes (155): EHHADH, PSMB10, SH2B1, HLA-G, ALG1, MAPK9, PIGV, ITGB1, VAMP4, AKT2, FOXA2, BID, PLA2G2A, B4GALT2, FCGR2A, ATP1B2, IFNA8, PLXNB3, NRAS, POLE2, THRA, UPRT, INPP5D, SHC4, TIAM1, PCNA, OR4K2, HLA-A, AKR1B1, BRAF, ECHS1, POLR2K, ADH1A, SPI1, MMP1, NOS2, PRKCG, NDST4, POLD3, RASSF1, UGT2A3, BLNK, HLA-DMA, FZD8, NDUFA2, WASF1, HAL, IL1A, GNA12, DTX1, CYP1A1, IDS, MT-CO2, ISG15, PNP, VAV2, CYP19A1, ITGA2B, ATP1B1, BRCA2, GPX6, POLR3C, PIP5K1A, PRPS1L1, ABCC3, PNLIPRP2, ACSL6, CREB3L3, AMY1C, FBP1, CD14, ARRB1, PGAM1, TAS2R9, MAPK12, IARS2, EDN1, ATP6V0A4, TAF10, MAP2K3, GLDC, HLA-DPA1, ACOX1, ATG7, MDM2, AXIN1, TCERG1, MAP3K14, IKBKB, C1D, AKT1, CCL7, CR2, AOC1, JMJD7-PLA2G4B, PTK2, WNT10B, AP1S3, COX4I1, LCMT2, AKT3, RPL14, SMC1A, ERBB4, CXCL8, LDHAL6B, ITGA4, ATP2A2, AWAT2, SMAD3, GAD1, WNT1, GAD2, MAT1A, FLT1, RPS6KA3, APEX1, G6PC1, HMGCL, PLA2G4B, NCF2, MDH2, C1GALT1, MAP2K2, FCGR3B, DMD, IFNA17, CHP2, RPA2, MMAB, ERBB2, THPO, VCAM1, ETS2, RXRB, CDC14B, ME1, CYB5R1, THBS4, IL13, HK1, ADH1B, MAPK11, PLA2G6, SEC62, ITGA5, ADRB1, PRICKLE1, MLYCD, PLA2G12B, MGST1, CHST3, CD22, ACER3, GRIN1

Column: Table5.XLSX-KEGG-Unnamed_22
Caption: Click here for additional data file
Genes (154): RXRG, GRIN2A, PLXNB1, MAPK9, PAPOLA, GK, ITGB1, UROC1, HSD17B12, ATP6V0A4, POLR2L, P2RX3, IFNA21, ARSB, CREBBP, PTH2R, RPS6KB1, ST3GAL4, IFNA10, SYNJ2, RAD23A, CERK, ITGA4, SCIN, AQP1, POLL, NFKB1, GTF2H2, MAPK10, GNA11, RPS6KA5, CHST12, CHPT1, SMO, ICOS, NSF, GALNT18, IKBKB, RAET1E, PIGB, IL1R2, EMD, CYP1A2, FMO1, PTGS2, MGAT4A, REC8, PIP5K1B, AKT3, CANT1, RPS15A, HAO1, TPR, KRAS, MAP2K1, SSBP1, PSMB9, NDUFA3, NRAS, UBE2K, U2AF2, TNFRSF17, ABCC9, BAX, MAPK13, HSPA1L, TUBB4B, FLT4, CD40, NFAT5, MTMR2, GOT2, ADH1B, CXCR4, MT-CO1, PRKAG3, DLD, HLA-DQA1, HSPA5, CYP26C1, GSTA5, KARS1, BRAF, POLD1, ATP5PO, PLA2G2F, ARPC1B, UGP2, HADHA, SPIRE1, IVD, PLA2G4B, LCMT1, LEF1, ITGA7, FPGT, AMY2A, SHC4, ATP1B3, TAS1R3, PNLIPRP1, ADRB1, STAT5B, AKT1, ALDH3A2, CD72, GSTM4, ARNT2, MAPK11, WNT10B, VAMP8, PLA2G2E, AKT2, POLR2B, ATP6V0A2, CTBP2, MAPK3, IFNA17, CYP17A1, ALDH1A3, MYH15, TP53AIP1, ACYP1, MASP1, FECH, CTSK, PLA2G4A, PIK3R3, HLA-F, HS6ST3, MAP2K2, MAP3K7, CSNK1D, UGT2B7, NMNAT2, ADH1A, MCM3, PAX4, SMC1A, TAT, C8A, FLT1, OR2AK2, AXIN2, CLTCL1, ALDH7A1, PCCA, SPCS3, RB1, UGT1A4, PRPS1, ASNS, ALDH9A1, CD19

Column: Table5.XLSX-KEGG-Unnamed_23
Caption: Click here for additional data file
Genes (150): SIGLEC1, PCNA, NFKB1, POLD1, AGXT, AP4B1, FMO2, DCTN5, RBM17, PYGB, FAU, UGT1A1, MAPK11, TAF7, BCKDHB, ULBP3, NFKBIB, CXCL14, IFNA13, ALDH7A1, FGFR1, MT-CO2, PAK6, PRNP, NT5E, MAPK12, HK2, ALG10B, CBS, MBOAT1, SMS, ATP12A, STAT5A, BRAF, HSPA1B, B4GALT4, ADRB1, ALDH9A1, HSD11B2, AK1, CACNA1D, DDX6, PIP4K2B, SOS1, MLST8, PIGX, AHCYL1, HSD17B4, YKT6, AKT3, MAPK3, PTH1R, PSMD2, GNA11, UGT2B11, PTK2, HMOX1, TAS2R1, TNFSF11, UGT2B4, CYP3A7, DUSP16, C9, RBL2, AKT1, MAP3K1, CYP2C19, STAM, PLA2G2A, ADH1C, HLA-DQA2, OR4N5, PLA2G7, AXIN1, ISYNA1, IFNA21, PLA2G2C, IKBKB, ATP1A4, MAPK13, PNLIP, H3-4, ACTN4, SMPD2, TRMT11, NRAS, DERA, GALNT12, CASP3, TUBB3, AKT2, POLR3A, CDC14A, RAC2, JAK1, CA13, ITGA5, ATP6V0D1, IFNA6, CYP11B2, MGST2, RXRA, SEMA3G, PLA2G5, CYP1B1, ACSM3, CCL25, PDX1, ATP1B4, MDH1, DTX2, WARS2, ALDH3A2, MDM2, GGCT, GAMT, GRIN2B, MCM6, ITGA4, GK2, FZD9, ALDOC, GNA13, IL12B, UBE2D4, COX8C, MAPK10, HEXB, NDUFA1, LAP3, B3GAT3, RAG2, RAB23, ROCK1, ABCG2, PGM1, SEC61A1, IL7R, HACD2, NOS1, ITGA3, B4GALT7, TGFA, PLA2G10, POLD2, HLA-E, ARPC3, RPA4, NME4, MYL12A

Column: Table5.XLSX-KEGG-Unnamed_24
Caption: Click here for additional data file
Genes (152): ALDH7A1, MAPK13, PTGS2, APOA5, PRPF38B, ALDH3B1, AKT3, PIWIL4, PRKX, GLUL, ATP1B1, AKT2, RPA4, IL23A, ITGA2B, CACNA1E, IFNA6, MME, TNFRSF17, ERBB2, ASMT, PYGB, HMOX2, ABCC4, SKP1, UGT1A1, SRP72, ST3GAL3, AP3B1, EMD, AKT1, TP53I3, RAG1, SCIN, POLR3G, MUS81, NFKBIB, PSMD3, TARS3, FCGR3A, VAV1, OR2L3, THY1, AOC1, AKR1B1, CSNK1A1, DGAT1, GRB2, IQGAP1, MAP2K2, POLD2, MTAP, MGST1, STT3B, MT-ATP6, MSH6, TPO, NME1, TNFRSF1B, MMP9, RAC3, UGT2A3, PSPH, ITGB1, CTH, CASP6, MT-CO1, GALNT2, CD79A, CADM1, BID, UBOX5, TCF7, HSPA2, PIGA, INPP5J, EXO1, HSD11B1, SMAD4, DCP1A, KCNB1, BAX, CHP2, RXRA, A2M, ITGA11, GAD2, RPSA, AGMAT, CYP11B1, MAPK11, CYP2C8, BRAF, PLA2G6, GTF2H1, CTBP1, HLA-DQB1, IFNA14, DLAT, MGST3, AHCYL2, RAPGEF1, RB1, PRSS3, PLA2G2F, TACR1, ACAD8, ITPR3, HEXA, C7, HLA-DPB1, IFNA7, KMT5B, PLA2G2D, LDHAL6B, PRKCG, NRAS, TPM2, SNCAIP, SPP1, NADK, AVP, C9, SLC9A3, G6PD, IL12A, ADH4, PYGM, MAML1, NFKBIA, GSTM3, EDNRB, B3GAT2, AXIN2, KCNQ1, ACTG1, SNAP23, PFN1, CRAT, HK3, BTRC, RELN, WNT4, HLA-A, MDM2, IAPP, MAP2K1, UGT2B17, ALDH3A2, MCM5, NME1-NME2, ENPP7

Column: Table5.XLSX-KEGG-Unnamed_25
Caption: Click here for additional data file
Genes (147): PRSS2, CYP2C9, ACSM4, THOC1, GPLD1, IFNA16, PMAIP1, MAP2K2, AKT2, TAF6L, IKBKE, CTF1, PGF, RBL1, CSF2, IL2, KIR2DS5, EXTL1, ARPC2, NFKBIA, ITGA7, ITGA11, UGT2B11, ALDH7A1, PYGM, RPS6KB2, SEMA3F, POLE, GOT1, CTH, MAN1A2, FCGR3A, ECHS1, MT-ATP8, GSTM2, AKT1, PRG2, CR1, PRF1, CCL14, CTBP2, PIKFYVE, GUCY1A2, CD3D, B3GALT2, MAPK13, UGT1A3, NR5A2, ADH4, RXRB, LARS1, WNT10A, ERBB3, MT-CO2, STAT5B, TOP3A, PLCD3, MT-CO3, RASGRP3, UCP1, NHERF2, HLA-DQA1, ZCCHC7, WASF3, TGFB2, PDGFRB, SMAD3, NEFM, ACACB, KLHL9, KRAS, ADCY4, RB1, MAPK1, SRP68, PAOX, HK1, PSMC6, SUCLG1, B4GALT2, STAT6, CTNNA1, TAS2R16, IFNA7, CSNK1G2, MGST3, PFN2, POLA2, PLA2G2A, HLA-DMB, WNT9B, ERBIN, NOS2, LDHAL6B, PGM1, FMO3, NME2, RPS16, ARF1, PRKX, INPP5K, NFKBIE, AGXT, HSD17B6, DSC2, NRAS, PLPP1, HK2, IKBKB, GRIN2C, PLA2G12B, PLA2G4A, GALNT3, CACNA1B, MAP2K1, NNMT, NIT2, ME2, ABCC5, DEGS1, AK2, APAF1, IL11RA, C1QB, BET1L, TACR2, ITGA3, PLA2G2E, DDB1, OR4K17, SUV39H1, LAMP3, HLA-G, ADIPOR1, MAT2B, AKT3, UGT1A4, POLR3B, CALML5, OGDHL, CYP2B6, GLYCTK, VAV2, RPS6KB1, CREB3L2, NTRK1, IL1A

Column: Table5.XLSX-KEGG-Unnamed_26
Caption: Click here for additional data file
Genes (138): PRKAG2, POLE2, PIDD1, EXTL2, PLA2G12A, TPM1, ADH5, ABCA12, SEPTIN5, SPHK1, RPL27, C1QA, LAMC2, C8G, AKT3, SGPP1, UGT1A10, UGT2A3, TAS2R4, INPP5K, CTBP2, TKTL1, MLYCD, PRKX, COX5B, NME3, PSMD1, NODAL, WNT9A, STX18, AXIN2, HMGCS2, HK1, ALDH9A1, TGFB1, HLA-DPA1, AKT2, MAPK3, ALDH3B2, POLR2A, IKBKB, ITGA5, SARDH, POLR3C, RAC3, PAK6, SYNJ1, VARS1, RXRG, LPL, PDPK1, NEIL3, CD81, CD19, GOT1, COX7B, UGT2B15, NFKB1, AK4, B3GALT1, MAT2A, BRAF, ADCY3, SKP1, PYCR1, CCL15, PTGS1, ACOX2, PLRG1, F12, MYC, FTCD, DSG2, VPS37D, TUBB2A, CSNK1E, AKT1, TSC1, NUCLEOLIN, MAP2K2, CDK4, GAA, CLDN20, MCM7, EXOC3, ITGB2, MYLK, NRAS, HSD17B7, ALG10, GTF2F2, PIGC, ENO1, GRIA2, ACTG1, PTGS2, NFKB2, CLTCL1, ATP5PD, HLA-G, PIKFYVE, ATP6V1F, PLA2G2A, UBR5, GALNT17, PPOX, FGFR2, DLD, LDHA, CD3E, IFNA8, PIK3R5, PKLR, RNASE3, MAPK13, PYGL, HLA-DMA, PC, MAP3K7, ALDOA, GRB2, ATP6V0A4, SKP2, UGT2B17, NCOR2, GSTM5, PDX1, PLA2G10, ASH1L, OR2L8, RAB11B, FLT1, FCGR2A, SMAD3, GSTA3, NPY5R, RAD54B, PLPP2

Column: Table5.XLSX-KEGG-Unnamed_27
Caption: Click here for additional data file
Genes (142): AKT3, MDH2, FCGR3A, ALDH9A1, SLC1A2, GSTA1, PFKP, ATP6V0A4, PSMC4, IFNA10, ACTN1, GADD45A, CR2, NEU4, IL24, ATP6V0E2, PLTP, CTSL, ALDH1B1, MAP3K7, CCDC12, ERCC1, PIP5K1A, GRIN2D, CTNNA1, EXTL3, ST8SIA1, ARRB2, COX8C, TDG, SMAD3, AMDHD1, ABCG1, STX4, IL12B, AKT2, HK3, ABL1, AMT, AKT1, PEX11G, SEM1, KIR3DL1, CTNNBIP1, PLCD4, CASP5, CTBP1, PECAM1, MARS1, IKBKE, GTF2F1, NFKB1, ULK2, CCKAR, PARS2, ASS1, ARNT, SDHA, LDHA, MAP2K2, UGT2A3, SOS1, TPM3, ALDH3A2, PRSS1, PLA2G2C, UGT1A8, LDHAL6A, CCL28, ADH5, MS4A1, FTH1, FGFR1, FCGR2B, DMD, NFKBIA, ITGA2B, CNOT4, MT-CO1, ROBO3, RPS17, CYP2A13, POLR3C, IKBKB, NFKBIE, POLD1, LPCAT3, GALNT1, NDUFA2, IMPA1, KMO, EHHADH, SETD1B, NCR1, TCF7, HLA-DQA2, SMAD1, RAC3, PLA2G5, GOSR1, RFXANK, IL1A, ITPR3, POLA2, GNAI1, PLA2G4B, ADCY2, PYGL, ALDH4A1, UBE3A, ALDOC, SCNN1G, IQGAP3, F13A1, CACNA1C, UGT2B11, MYL12A, HLA-DPB1, FBXW11, TGFA, MTR, SMAD4, ADCY3, LAMC1, IL4, MDM2, GSTM1, COP1, COL5A1, ATP1A1, PLA2G4A, MAPK3, UGT1A1, CASP3, MAPK14, UBE2G2, CYP2C19, POLR3F, ALG11, CCL14, BMP8A, PDPK1

Column: Table5.XLSX-KEGG-Unnamed_28
Caption: Click here for additional data file
Genes (135): STAG1, HEMK1, GALT, CUL2, CASP3, CAD, CNOT7, CANT1, DLAT, C1QC, IRS2, ITPKA, AKT2, SPRED1, UBE2R2, ADIPOQ, CAB39, UBE2G1, COX7A1, IMPA2, TCF7, ST3GAL2, DOT1L, GNAI2, PSMB3, NEFH, OR11G2, ALDH3A2, PSENEN, SNAP25, RPS6KB2, F11, ALDH18A1, RPL26, CCKBR, GTF2E2, GSTA2, MAPK1, FCGR2B, FGF14, DMD, DGKQ, ALDOB, PERP, GNB3, ADCY1, APEX2, HLA-DPB1, SOS1, TFRC, BRAF, MAP2K3, KRAS, ENO1, UGT1A4, UGT1A7, POLR3G, IFNA13, MYC, WNT9B, ITPR3, RB1, DAAM2, ALG8, CDH1, IFNA17, SUCLG1, CALML5, NDUFA3, LTBR, JAK1, CGA, IL5, ABL2, AKT1, PCCB, CHP2, MAPK3, SEC61G, CACNA2D3, CYP2C8, ACACA, POLR2D, CD22, GSK3B, ABCB4, POLD1, TOP3B, PDPK1, CHDH, NCK1, VPS28, STAT5A, IL12A, IKBKB, HMGCS1, HCST, MYL6, TNFRSF1A, DVL3, MAPK13, PLA2G2A, FLT3, UGT2A3, GPI, POLD2, UGT2B11, SUCLA2, MARS2, UGT2B10, ASPA, ITGA7, AIRE, TUBA3D, PLA2G2F, BEX3, UGT1A3, PRKACA, KIR3DL2, ABCB9, SMAD4, LAMB2, CBS, PIK3R5, C8B, DNALI1, PAFAH1B2, MAGOHB, RPS6KA2, GLA, TCF7L2, COL4A6, ACOX3, JAM2, HLA-DQA1

Column: Table5.XLSX-KEGG-Unnamed_29
Caption: Click here for additional data file
Genes (132): GSR, CTLA4, HLA-DRB4, ITPKB, ETNK2, WNT7A, RXRA, NFAT5, ITGA11, IKBKB, SMAD2, WARS2, CASP3, CARS1, CALML5, UGT2B15, CHMP2B, PLA2G2D, LAMB3, JAG2, COX7A2, PKM, PLA2G12B, PRKACB, ADCY3, RNASEH2A, MAP2K1, ALG2, UGT1A4, GAD1, PSMC5, HLA-G, ALOX12, SSBP1, AP1B1, IFNA14, ACSL5, HSPA8, SUCLA2, LRP1, PLK1, ADH1A, GNE, AMPD1, SHH, CBS, CACNA1D, PTK2, ATP1A3, RAC1, GRIA1, CD79A, CD22, NOD2, USE1, PLA2G4E, MAPK12, ATP6V0A2, ACACB, NCK1, NSD2, TENT4A, TNFRSF1A, ALDH2, OR11L1, UGT1A1, PIK3R5, MAT1A, PIAS2, MDH1, NFATC4, HIBCH, ITPA, NCR2, PRKX, ALDH5A1, NTSR1, AKT2, CFTR, TCF7L2, IL10, POLR3F, RPS6KA3, MAPK1, TKFC, TBL1XR1, MAPK3, NPY1R, TLR5, PLA2G4A, CYP3A7, PIP5K1A, ALDH7A1, MDM2, LIG3, C8A, RPL24, SMAD4, ACER1, CYP2C9, FGF17, UGT2B7, HSPA1A, CACNA1C, PLA2G5, ACTG1, CFL2, HLA-DQB1, COP1, LCMT1, CACNA2D3, NDUFA1, ATP6V1H, CD79B, ITGA5, POLR3B, ST3GAL1, POLD2, JAK2, POLR2C, CSNK2A1, TAF4B, GADD45G, VEGFD, SAT1, ITGB7, AMACR, POLR2L, CCL15, GRB2, PIGR, MTMR7
